Paper: PMC7954316
Gene lists read by software from the paper's tables and supplementary files (Rummagene). Names were converted to human gene symbols, whatever the organism studied; row order is not kept.

Column: pone.0247836.s001.docx-0-gene
Caption: normal tissues vs thyroid cancer samples and 162 genes were identified with significant differences (**S1 Table**)  Identification of differentially expressed RBPs.(DOCX)  Click here for additional data file
Genes (161): SMG9, DEK, CPEB1, HELZ, PRDX1, ZFP36, GNL3L, CPEB4, EIF5A2, RNASE2, TDRD5, ISG20, EIF4E1B, RPS27L, ERN2, SPATS2, OASL, DDX47, NOVA2, DDX31, ELAVL3, POLR2F, PABPC4L, TRA2B, PPP1R10, RBM46, TDRD9, UTP14C, SMAD9, IFIT5, DHX32, RPUSD3, MVP, DICER1, NANOS1, DZIP1L, NYNRIN, TDRD12, ARL6IP4, MRPS14, RBMXL2, DDX25, MEX3B, EXOSC5, ADARB1, AFF2, NUDT16, PCBP4, MYEF2, LRRFIP2, IFIT3, IGF2BP2, ZC3H12C, MRPS31, DDX60, TDRD10, MRPL14, SETX, APOBEC3H, NUP153, ELAVL4, PAPOLB, MRPS25, RBM20, AZGP1, SPATS2L, DDX43, RNASE1, APOBEC2, PPARGC1A, EIF3CL, RRS1, YARS1, RBM24, RNASEK, RNASE3, EEF1A2, ARHGEF28, THOC5, CANX, SUGP2, PARP4, MEX3A, RNASE11, DNMT1, PIWIL1, PIH1D2, OAS1, KHDRBS3, NUDT16L1, PAIP2B, EIF2AK3, DDX17, DDX52, RC3H1, YBX3, PIWIL2, CALR3, ZFR2, TLR3, EZH2, CPEB3, L1TD1, PAIP2, ADAD2, MBNL2, IFIT2, KHDRBS2, MIF4GD, RNF17, PARP12, RNASET2, ZFP36L1, VARS1, POLR1G, DNAAF6, ATXN1L, AEN, FBXO17, RNASE10, ACO1, RPL28, DDX3X, ZMAT3, LENG9, USB1, RBMXL1, PCF11, RDM1, CELF4, NXF3, RBFOX1, DZIP3, NOLC1, OAS2, MEX3D, CALR, SMAD1, PABPC5, PUSL1, SRRM3, ZNF579, WARS1, TIPARP, RRP9, POLR2J3, CSDC2, ZFP36L2, RAVER2, MOV10L1, TDRKH, FBLL1, SAMD4A, SMG1, PABPC1L, JAKMIP1, NANOS3, ZC3H12B, CELF5, OAS3, TDRD6
